Paper: PMC12392533
Gene lists read by software from the paper's tables and supplementary files (Rummagene). Names were converted to human gene symbols, whatever the organism studied; row order is not kept.

Column: 12860_2025_Article_552.nxml-Table_1-Protein; 12860_2025_552_MOESM4_ESM.docx-0-protein
Genes (8): DNMT1 DNMT3A DNMT3B DNMT3L TET1 TET2 TET3 TRDMT1
